Paper: PMC2635530
Gene lists read by software from the paper's tables and supplementary files (Rummagene). Names were converted to human gene symbols, whatever the organism studied; row order is not kept.

Column: main.nxml--Gene
Caption: the remaining 7 genes, which included glutathione peroxidase 1, catalase and uncoupling protein 2 (**Table 1**)  Genes on hypoxia-signalling pathway PCR arrays whose expression is up- or down-regulated in human adipocytes by hypoxiaUpregulated: 24 hMT3LEPVEGFSLC2A1ANGPTL4BHLHB2CYGBIL6IGF2GAPDHGPIHIF3ADownregulated: 24 hCASP1HIF1AEPAS1SSSCA1GPX1AGPAT2CATUCP2PSMB3Upregulated: 4 hRPL28ADMHK2
Genes (24): ADM, AGPAT2, ANGPTL4, BHLHE40, CASP1, CAT, CYGB, EPAS1, GAPDH, GPI, GPX1, HIF1A, HIF3A, HK2, IGF2, IL6, LEP, MT3, PSMB3, RPL28, SLC2A1, UCP2, VEGFA, ZNRD2
